Gene lists read by software from the paper's tables and supplementary files (Rummagene). Names were converted to human gene symbols, whatever the organism studied; row order is not kept.

Genes (6): CD19 CD4 CD8A NCAM1 PTPRC SELL
Column: mmc1.docx-0-Marker

Paper: PMC12137146
